Paper: PMC6737649
Gene lists read by software from the paper's tables and supplementary files (Rummagene). Names were converted to human gene symbols, whatever the organism studied; row order is not kept.

Column: 12864_2019_6017_MOESM4_ESM.xls-HSIvsLSI_DEG-Associated_Gene_Name
Caption: were initially identified by fold change > 1.5 and P < 0.05 (Additional file **4**)  DEGs in hen uterus during different period of calcification. Excel file describing the DEGs that were annotated and non-annotated. (XLS 580 kb)
Genes (1022): LVRN, HABP2, DNAH7, FRMD4B, PTGES, IL1RAP, ISL1, KIF6, XDH, C21orf58, RALY, OGT, COL2A1, LHCGR, ZNF536, NPY1R, RET, GAS2, MPHOSPH9, PTPRZ1, MMP27, MATN3, TOX2, SAMD15, CLCA2, FHOD3, HSD11B1L, PKIB, SLC1A3, FGL2, ASB9, RIPOR2, TFAP2C, ECRG4, DEPDC7, SLC2A9, SCNN1A, SFSWAP, ARHGAP24, ST6GAL1, CCNL2, CD44, PAK1, CYP26A1, KRT80, SLC5A11, CREG1, C15orf62, TGM4, MISP, LRRC26, THY1, UNC5C, BORCS6, JCHAIN, KERA, STK32A, SGPP2, PLB1, CACNA1C, LRRC17, TERT, STC1, F2RL1, BTK, TTC31, POPDC3, MPEG1, ZMYM3, MEAK7, SLIT3, PEAK3, IL12B, DUSP6, LIMCH1, AGR2, EVPL, GALK1, DACH1, SLC19A2, FITM2, PDE4C, NAALADL2, NOD1, SUCO, RGS22, PLBD1, RSPH4A, CXCR5, SUSD4, C2CD4C, FDFT1, TXNDC5, MUC16, CCR7, NANS, SLC35F2, CA4, PPARGC1A, ATP8B3, NOP9, GUSB, CLIC6, ROBO1, DTHD1, IDH1, CREB3L1, COMTD1, SH2D1A, SLC4A9, LY86, XPOT, GPR183, ARHGEF16, ACAT1, NSDHL, ANKRD9, GPT2, WIPF1, RERG, TM9SF4, CETP, MMP7, BLNK, MMP17, CFTR, SERINC3, MMP10, HOXD9, SOSTDC1, MZB1, SLC4A2, ACAP2, KIF26A, CSRNP3, ZNF362, ADAMTS10, KIF12, HCK, SCTR, TFCP2L1, TDRD1, KCNG3, TRIM66, FSD2, TSPAN15, SLC22A4, PRR5, SCARF1, UPK1B, B4GALT6, SAMSN1, MAP3K15, KCTD4, PDZK1IP1, LAMA3, TNR, SLC4A1, ADSS2, CTBS, STK39, NADK, SEPSECS, ASAH1, PTPRN2, ZDHHC3, CTSC, PCSK1, VSTM5, C1QTNF4, TPST2, IL1RAPL2, CHRNA7, CMYA5, MCM3, EPHA7, VIP, ABCC6, OTOP1, GEMIN8, TMEM64, ROPN1L, TLR3, NLRC3, MAST4, NT5E, GRM7, KCNRG, RAP1GAP2, PTTG1IP, MYO1A, CCDC170, NEU3, CABCOCO1, IP6K3, CALHM3, WHRN, TP53I11, ITGB2, HOXB3, DNMT3B, AKAP14, TBX18, NIPAL1, FGF7, MOV10L1, PAPPA2, MYRF, TFAP2A, UBASH3B, ATP12A, CCL4, RSPH3, GRIN1, BCAT1, AK9, REC114, PROM1, GALNT10, TSPAN2, FGFBP1, SAXO2, HAVCR1, ARHGDIG, GLIPR1, CYP39A1, SCN3B, B3GNT7, MAP1LC3B, NOS1, ANKLE1, FAM171A1, ARHGAP8, SH3GL1, ELOVL2, RUBCNL, SLC25A15, LAPTM5, CERK, TEKT1, SCCPDH, HHIP, MYO1B, FBXO34, PIK3CD, RCSD1, SMPX, PHACTR3, CST7, TXK, UNC79, ICOSLG, TTC9, ELL2, TF, CSMD3, HOXC10, LRRIQ1, GPR146, LMO2, RSPH14, ARHGAP25, IL15, S100B, RYR2, EOMES, RASA3, CORIN, NHERF1, PLEKHA2, MYO9A, CCNO, DOC2B, ZNF385C, PLXNA2, C1QTNF12, ST6GALNAC2, FANCM, TBK1, S100A11, RFX6, GRAP, BAHCC1, DRP2, TNFSF13B, SARM1, CLCN2, ADAP1, CHRM3, RUNX1, IMPG2, GSE1, LASP1, POPDC1, HYAL3, NCF1, WNT16, HNMT, SHANK2, CPM, ALDH1A3, CCDC88A, DHCR24, MITD1, S1PR3, CRY2, SNPH, AIF1L, CAPZA1, BST1, ADRA1A, KREMEN1, RCCD1, CX3CL1, NMU, SALL1, HOXB9, PTPN5, UGGT2, FRZB, CASQ2, MYT1, PPFIA4, SLC45A3, SPI1, FYB2, ISM1, BAALC, CAPN2, PIGK, GRP, FREM2, ZCCHC2, ATP6V1G3, SLITRK4, FUT8, CTNNA3, JAK3, CSPG5, TYMS, LRATD1, HGFAC, CLK4, MCIDAS, WDR72, CD83, TNFRSF11B, GMDS, KCNMB4, VPS9D1, ADGRG2, RASGRF1, MYO1D, FKBP6, KAZALD1, MANEAL, LCP1, ZAP70, RUNX3, EPHX1, EDNRB, DUSP1, VSIG1, CR2, LUC7L, IQUB, CCDC93, DNAAF6, FCRL2, SCN3A, PDIA4, APP, S100A4, ATP6V1C2, TMEM200C, TPBG, FGA, GAS6, APOB, WEE1, ITM2B, ITGB4, TMOD1, FEZF1, RIBC2, WLS, KRT5, CDCP2, RNFT2, SFI1, CLDN10, THYN1, ALX1, GPR34, NMRAL1, VIPR1, ADCY3, FST, SPINK7, FNDC3A, NAPB, CCKAR, RIMS1, P2RX1, LYG2, GPM6B, STOX1, MAD1L1, SLC51A, PDE9A, FASTKD3, FAM221A, ELF5, GGA3, C1orf216, FZD10, BTN1A1, SLA, BHLHE23, KL, CRYBB2, DEGS1, TMEM132B, ALAS1, SHISA3, CA10, GNE, CRYBB1, HEXB, SERINC5, GRAP2, GCNT1, CHL1, FOXL2, SYN3, TRAT1, RAC2, SGK1, CCDC15, PDGFRA, AFMID, WNT7B, NPY, TCF7L2, CRTAM, GCNT3, HMOX1, LONRF3, B3GAT1, DNASE1, SLC35F3, TOM1L1, UBN2, SIK1, VCAN, ETV4, HECW1, LRRC4C, SYTL2, DHX58, IHH, CARHSP1, VEPH1, ATP13A5, UBXN10, RASSF5, KCNQ1, NEDD4L, NOXRED1, RASGEF1A, CDC42SE2, ABCD2, PHACTR1, RNF213, DYSF, TTC3, GSTA3, SNCA, CYYR1, ADCY8, MYH6, ZP1, MAN2B2, C1QL1, CTNNAL1, RNF26, MMP9, HOXD4, MDH1B, PLCD4, KIF18A, CFAP20DC, PPIL6, CDH18, LBH, CPNE4, WSCD2, PTPRC, SYT16, ATP6V0D2, MSMO1, DYDC1, GPC5, CFAP52, GDPD4, ADAMTSL2, PDE4B, NDC80, DEUP1, HSD17B1, APOH, ADAMTS9, RASEF, AGPAT4, IL22RA1, TRIM29, DNAI4, ANXA10, CHST9, CALHM5, PIGG, B3GNT3, GLTP, QSOX1, ELMOD1, CHST4, LYPD2, SLC25A21, ADGRV1, SLC16A9, NECTIN3, CA8, GRM8, TSPEAR, CTSB, CHRD, GATA3, SLCO3A1, PACSIN1, LAPTM4B, PNPLA4, GMNC, MEIS1, GJC1, KCNIP1, MYO7A, ARSH, DLC1, UBE2Z, CFAP61, FIBIN, BCL2L14, LGR6, TMEM117, DNASE2, CDH6, HEPACAM2, HOXC6, ETV1, ARL4C, MKX, NDRG1, PEX11G, CHMP1A, DNAH1, SFN, CD247, FGFBP2, CREB3, SCUBE2, ALOX5AP, ANO9, PXYLP1, SLC25A12, DSP, ADCY2, CA12, GREM2, GAL, ALKAL2, FAM3C, HCN4, DGKB, MGAT4D, SLC52A3, REEP5, RPS28, PDK4, CX3CR1, RASGRF2, VEGFC, HK3, AK7, SVOPL, PITX1, TRMT10B, CCDC3, LIMS1, PCGF5, NBEA, FGG, SLC31A1, ABCG2, IQCH, LRP8, CDHR3, TPD52, C5orf22, LCK, GFRA1, ODAD2, NPY5R, BMPR1B, TLL1, NFIB, PRKCB, TSPAN19, OPCML, NGEF, ICOS, PTPRJ, SLAMF1, ITPRIP, IL7R, BARD1, ANXA5, GPR55, CNR1, NINL, GALNT12, LRRCC1, OTOP2, PRKAR1B, RAMP1, LCP2, DAB2, MALL, GNG10, FHL1, EREG, MSX2, IMPA2, MCMDC2, SMAP1, SHROOM3, FBXL5, SHC4, LTBP1, GPD1L, TYRP1, GPR174, CNTN6, TBXT, B3GALT2, PLAU, UBA7, SLC16A12, LINGO3, CAT, NPNT, NPBWR1, MYO19, ZNF821, SMC4, AK8, ITIH5, SREBF2, TPST1, FBXO39, LGALS1, CCNL1, NRBP2, UPB1, SLC35F1, ARMH4, SOD3, DOCK2, DEGS2, RRM1, SLCO2A1, ASCL4, DUSP4, PTX3, MANEA, HEBP2, FER1L6, NTN3, ROBO2, SCUBE1, SCNN1B, GALNT1, FREM1, GRIN3B, C1QA, LYN, ARX, GRM1, WDR13, CLDN19, SEMA3G, IL2RG, CFAP144, NME1, CNGB1, SEC14L1, RALGPS2, NCAPG, TEAD3, MPND, CMTM7, GALNTL6, RAB20, GAS2L2, P2RY4, SPATA18, KRTCAP3, SMARCD3, TIMD4, NTN1, CYTIP, HTR1B, CCR10, HEYL, TNIK, NDRG4, HAS2, RASL11B, IL33R, PPARA, ATRIP, TMEM100, FZD8, ELOVL5, DYRK3, SAMD11, ANXA4, F3, OTUD7A, LIPG, ANG, MATN2, SELE, POF1B, SHISAL1, PCSK5, FOXN4, SPSB4, BCL6, SEMA6D, FAM20C, CWH43, LMO3, TMEM213, TENM2, COL7A1, CD3E, HEY1, UPP1, CCR2, NOBOX, LAMP5, APCDD1, SPP1, PCDH10, ATP2C2, ABI3BP, SMPDL3A, VEGFA, CYFIP2, RPS6KL1, TLR4, MECOM, CLDN4, CD276, CD36, SCG2, KIAA1755, SPHKAP, ROS1, PFN4, SLC7A11, TNIP3, RB1CC1, GGT7, LRP11, SLC7A5, BCAS1, SIGLEC1, SPDEF, TMEM178A, GSC2, DKK3, SLC9A8, SCEL, SLC35D3, SALL3, MVD, GNAL, ERMP1, GPR158, ACKR4, GPR65, CPTP, PIWIL1, LPAR1, JHY, PLPPR5, MYLIP, ETV5, SLC17A5, ADAMTS19, CFAP90, KLHL13, NRIP3, ABHD3, NTNG2, GPRC6A, PLEKHN1, DRD5, GUCY1A1, LHX1, CETN2, CPXM2, SGCD, UXS1, POU1F1, NUAK2, TRPM3, ST3GAL4, IL23R, GZMA, FRMPD4, SLX4, BHLHE40, FOLR1, C1S, ST8SIA1, MEGF6, EHF, GKAP1, PGM3, STOML3, BLVRA, SCNN1G, SLC1A1, CCR5, PHF11, CLDN1, CST3, INPPL1, HHLA2, NECAB1, GPR37, EYA2, PLCH1, EPHX4, SOX8, STAT2, GPR82, ADD3, ASB2, ALDH1A1, IFITM10, ATP8B1, SGPL1, LITAF, FAM81A, SHQ1, CMTM3, TRPV4, CASK, RTTN, C1QB, SALL4, CAMK2D, PRKX, LCAT, ARPC1B, FAM3D, CAPN8, TSPAN8, SDR42E2, ADGRF5, SLC17A9, SLC34A2, SLC12A5, BRINP1, SLC26A4, PIGR, DCDC2, ENTPD8, CAPN13, ABLIM3, SERPINB12, PRF1, PLAC8, PTPRM, ANGPTL4, ALDOB, BSND, PADI3, SEMA3A, COL24A1, FAT3, ENPP4, KLHL4, MARCO, PUS7, CHRDL1, C16orf89, CD3D, C8orf88, PCSK4, ALB, FOXI1, SASH3, TMEM150A, HKDC1, ERI2, GPATCH8, USH1G, QPCT, ACO1, LSP1, EFNB2, TCERG1L, SLC35B2, AQP3, TNFRSF13B, SDK2, ATP2B1, RRM2B, STRA6, MMEL1, GPX2, DGAT2, CACNA1H, MAGT1, CD8A, GCHFR, TDRD6, SLIT2, CCDC141, FUCA2, CFAP161, FABP7, BEAN1, HEPHL1, CD8B, RAMP3, TNNT3, HOXD12, LPCAT1, NRAP, PLEKHG7, FCHSD2, CMPK2, THSD1, SH3PXD2A, SLC9A9, TTC34, AFAP1L2, SULT4A1, FAM107B, PPIF, COL10A1, CLINT1, TMEM18, PTGS1, COL21A1, PLAAT1, CPQ, MSLN, LUM, PON2, PTBP3, FGFR4, TMPRSS2, ST3GAL1, PI4K2B, SPRED1, CIMIP5, PKDCC, MUC13, GLIS3, KY, FMO3, PDLIM1, BRD10, GRIN2C, SRGN, EFHC2, AMIGO2, ST6GAL2, SOX2, SQLE, RASD1, NR5A1, AGPAT3, CACNA2D3, SYNPR, NXPE3, AKAP7, PER3, CLK1, RBM24, GINS2, DNM1, ARRDC1, NHLRC4, C8orf34, SEMA3D, UNC5A, TP53INP1, TPH2, SERPINE2, CFAP91, ADGRB1, SLC38A6, FFAR4, VILL, ARHGEF28

Column: 12864_2019_6017_MOESM4_ESM.xls-HSGvsLSG_DEG-Associated_Gene_Name
Genes (5): FGF13, WDR13, BORCS6, GIPR, ACTC1

Column: 12864_2019_6017_MOESM5_ESM.doc-0-Gene
Caption: used to validate the RNA-Seq data. The primers used are listed in Additional file **5**  Primer sequences of candidate genes for RT-qPCR. Word file giving the primer sequences. (DOC 50 kb)
Genes (10): SLC4A9, SLC4A1, CLCN2, TF, SPP1, ATP13A5, SLC4A2, SCNN1A, ATP2B1, PTGS1

Column: 12864_2019_Article_6017.nxml--Gene_symbol
Caption: of the RNA-Seq data. The functions of the selected genes are listed in Table **4**  Functions of DEGs related to calcification in the initiation periodSLC45A3SLC1A1SLC1A3SLC5A11SLC52A3SLC26A4SLC31A1SLC34A2SLC35F3SLC25A15SLC4A1SLC4A2SLC4A9SLC9A8PTGS1TFOVALAVDSPP1ATP6V1G3ATP6V0D2ATP6V1C2ATP2B1ATP13A5CA8SCNN1BSCNN1GSCNN1ACFTRCLCN2
Genes (28): ATP6V0D2, ATP6V1G3, ATP13A5, PTGS1, SLC52A3, SLC26A4, SLC45A3, SLC31A1, CA8, SLC34A2, SCNN1A, SLC5A11, TF, SCNN1G, SLC4A1, CFTR, SLC1A3, CLCN2, SLC35F3, SLC4A2, SPP1, SCNN1B, SLC4A9, ATP2B1, SLC9A8, SLC25A15, SLC1A1, ATP6V1C2
